Paper: PMC8479834 (part 1 of 2)
Gene lists read by software from the paper's tables and supplementary files (Rummagene). Names were converted to human gene symbols, whatever the organism studied; row order is not kept.

Column: mmc2.xlsx-Differently_expressed_RNAs-ENSG
Caption: Supplemental Table S4
Genes (2376): A4GALT, AADAT, AAK1, AASDH, AASDHPPT, ABCA13, ABCA3, ABCA5, ABCB10, ABCC4, ABCC8, ABCD3, ABCE1, ABCG2, ABHD17B, ABHD17C, ABHD3, ABITRAM, ABL2, ABRAXAS2, ABT1, ACACA, ACADM, ACADSB, ACAP1, ACAP2, ACOX1, ACSL1, ACSL3, ACSS2, ACTB, ACTC1, ACTG1, ACTG2, ACTN1, ACTR2, ACTRT3, ACVR1B, ACVRL1, ADAMTS1, ADAMTS7, ADAR, ADAT3, ADGRD1, ADGRG6, ADM, ADM2, ADPRHL1, ADRA2C, ADRB2, ADSL, ADSS2, AFDN, AFF1, AFF4, AFG3L2, AGGF1, AGL, AGRN, AGTPBP1, AHCTF1, AHCYL1, AHR, AIM2, AIRE, AK3, AK4, AKAP11, AKAP12, AKNA, AKR1C4, ALCAM, ALDH3A1, ALDH3A2, ALDH3B1, ALDH5A1, ALDH6A1, ALDH7A1, ALDOA, ALDOC, ALG6, ALMS1, ALPG, ALPI, ALPP, ALYREF, AMIGO2, AMMECR1, AMOTL2, AMPD3, ANAPC1, ANAPC4, ANG, ANGPTL4, ANKLE2, ANKRD12, ANKRD2, ANKRD24, ANKRD28, ANKRD37, ANKRD42, ANKRD52, ANKRD9, ANKZF1, ANLN, ANO2, ANP32E, ANPEP, ANXA3, ANXA4, AOPEP, AP1AR, AP1M2, AP1S3, AP3B1, AP3S1, AP4E1, AP5M1, APAF1, API5, APOL1, APOL6, APOLD1, APOOL, APPL1, AQP1, AQR, ARB2A, ARF3, ARFGEF1, ARFGEF2, ARHGAP11A, ARHGAP18, ARHGAP21, ARHGAP29, ARHGAP42, ARHGAP45, ARHGEF12, ARHGEF18, ARID2, ARID3A, ARID3B, ARID5A, ARID5B, ARK2C, ARL13B, ARL2BP, ARL4C, ARL4D, ARL6IP4, ARLN, ARRDC2, ARRDC4, ASAP1, ASB9, ASCC3, ASF1B, ASH1L, ASXL2, ATAD2, ATE1, ATF3, ATF7IP, ATG2B, ATG4C, ATM, ATMIN, ATOH8, ATOSB, ATP11B, ATP11C, ATP13A3, ATP1B3, ATP2A2, ATP2A3, ATP2B1, ATP2B4, ATP2C1, ATP6V0E2, ATP6V1A, ATP6V1C1, ATP6V1E1, ATP7A, ATP8B2, ATP9A, ATPSCKMT, ATR, ATXN1, ATXN10, AXL, B2M, B3GALT4, B3GNT3, B3GNT4, B4GALT4, BARD1, BATF2, BAZ1A, BAZ1B, BBC3, BBS9, BBX, BCAR1, BCAR3, BCKDHA, BCL2, BCL2L11, BCL3, BCL9, BCLAF1, BCORL1, BDH1, BECN1, BHLHE40, BHLHE41, BICC1, BICDL1, BICRAL, BIK, BIRC6, BIRC7, BIVM, BKGD, BLM, BLOC1S4, BLOC1S6, BLTP3A, BLTP3B, BMERB1, BMF, BNIP2, BOC, BOD1L1, BOK, BRCA1, BRCC3, BRD3OS, BRF2, BRIX1, BRK1, BROX, BRSK1, BSDC1, BSG, BST2, BTAF1, BTBD1, BTBD3, BTBD7, BTBD9, BTG1, BTN2A1, BTN2A2, BTN3A1, BUB1B, C11orf68, C11orf96, C12orf75, C13orf46, C18orf54, C1GALT1, C1GALT1C1L, C1QL1, C1R, C1S, C1orf115, C1orf116, C1orf198, C2CD5, C2orf72, C3orf52, C5, C5AR1, C5AR2, C5orf24, C6orf120, C6orf132, C8orf58, CA12, CA9, CABP7, CACHD1, CACNA1H, CACNA2D1, CACNG8, CALCOCO1, CALD1, CALHM5, CAMK2N1, CAMSAP2, CAMSAP3, CAND1, CANT1, CANX, CAP2, CAPN15, CAPN5, CAPRIN1, CARNMT1, CASZ1, CAT, CAV1, CBFA2T3, CBR4, CBX3, CBX5, CCAR1, CCDC14, CCDC25, CCDC28A, CCDC51, CCDC71L, CCDC85B, CCDC88C, CCL5, CCN1, CCNA2, CCNC, CCNE2, CCNG1, CCP110, CCPG1, CCR3, CCSER2, CD177, CD24, CD274, CD55, CD74, CD82, CDC16, CDC27, CDC34, CDC42BPA, CDC7, CDCP1, CDH3, CDHR5, CDK14, CDK2AP1, CDK5R2, CDKN1A, CDKN2A, CDKN3, CDV3, CEACAM1, CEACAM7, CEBPB, CEBPD, CEBPZ, CEBPZOS, CEMIP, CENPF, CENPK, CENPM, CENPQ, CENPU, CENPX, CEP120, CEP170, CEP192, CEP20, CEP295, CEP350, CEP55, CEP63, CEP78, CEP89, CEP97, CFAP251, CFAP97, CFB, CGA, CGB8, CGGBP1, CHAC1, CHAC2, CHD1, CHDH, CHFR, CHM, CHML, CHMP3, CHP1, CHRM4, CHST11, CIAO2A, CIITA, CIMAP1B, CIP2A, CISD1, CKAP2, CKAP2L, CKAP4, CKAP5, CKS1B, CLASP2, CLBA1, CLDN1, CLDN4, CLEC2B, CLGN, CLIC3, CLIP1, CLIP2, CLK4, CLOCK, CLPTM1, CLPX, CLSPN, CLSTN3, CMBL, CMPK1, CMTM6, CNFN, CNN2, CNOT1, CNOT12, CNOT6L, COBLL1, COG6, COL11A2, COL17A1, COL5A1, COL6A2, COL7A1, COL8A1, COL9A2, COL9A3, COPG2, COPS2, COPZ2, CORO6, COX18, COX19, COX5A, COX6B2, COXFA4L2, CPD, CPEB2, CPLANE1, CPM, CPNE3, CPNE5, CPS1, CPSF2, CPSF3, CPT2, CRABP2, CREB3L4, CREB5, CREBZF, CREG2, CRLF2, CRY1, CRY2, CRYBG1, CSDC2, CSDE1, CSF1, CSNK1G3, CSPP1, CSRNP1, CST2, CT83, CTC1, CTDSPL2, CTH, CTNNAL1, CTNNBL1, CTSA, CTSS, CTXN1, CUL3, CUL4B, CUL5, CXADR, CXCL2, CXCL8, CXCR4, CYB561D1, CYB5R1, CYBB, CYFIP2, CYP26B1, CYP4F3, CYTH1, DAB2, DAG1, DAPK1, DAPK3, DBT, DCLRE1A, DCP2, DCTD, DCUN1D1, DCUN1D4, DDB2, DDI2, DDX1, DDX18, DDX21, DDX42, DDX46, DDX52, DDX6, DDX60, DDX60L, DEF8, DEK, DENND1B, DENND4A, DENND4C, DENND5B, DEPDC1, DEPTOR, DES, DESI2, DEXI, DGKD, DGKH, DHPS, DHRS13, DHRS2, DHRS3, DHRS4, DHRS4L2, DHRS9, DHTKD1, DHX29, DHX36, DHX58, DIAPH2, DIAPH3, DICER1, DIMT1, DIS3L, DLAT, DLD, DLG1, DLG4, DLGAP5, DLX3, DMAC2, DMAC2L, DMBT1, DMXL1, DNAJC10, DNAJC13, DNAJC21, DNAJC25, DNAJC3, DNASE1L1, DNM1L, DNMT3A, DNMT3B, DOCK11, DOCK4, DOCK9, DOLPP1, DOP1A, DOT1L, DPCD, DPH5, DPH6, DPM3, DPP8, DPY19L3, DSEL, DSG2, DTD2, DTWD2, DTX3L, DUSP1, DUSP10, DUSP2, DUSP4, DUSP5, DUSP6, DYRK1B, DZIP3, E2F6, E2F8, EBAG9, ECHDC1, ECHDC3, ECM1, ECPAS, ECT2, EDEM3, EDN2, EDRF1, EEA1, EEF2KMT, EEIG2, EFEMP1, EFEMP2, EFNA1, EFNA3, EFNA4, EFNB1, EFNB2, EGLN2, EGLN3, EGR1, EHBP1, EHD1, EHF, EID2B, EIF2AK2, EIF2AK3, EIF3A, EIF4A1, EIF4A2, EIF4G2, ELAPOR1, ELF2, ELK4, ELL, ELOVL5, EMB, EML4, EMSY, EN1, ENC1, ENO2, ENOPH1, ENOSF1, ENPP1, ENTPD2, ENTPD5, ENTPD6, EOGT, EPB41L1, EPHA2, EPHX2, EPM2AIP1, EPPK1, EPRS1, EPS15, EPS8L3, ERBIN, ERCC4, ERCC6L, ERGIC2, ERI2, ERMAP, ERMARD, ERRFI1, ESCO2, ESD, ESPN, ESRP2, ETFDH, ETV4, EVA1B, EVI5, EXO1, EXO5, EXOC2, EXOC3L4, EXOC5, EXOC6, EXOSC6, EYA4, F11R, F12, F3, F8, FAABTP, FADS1, FADS2, FAIM, FAM110C, FAM111A, FAM114A2, FAM120A, FAM153A, FAM162A, FAM167A, FAM171A2, FAM217B, FAM220A, FAM222B, FAM229A, FAM76B, FAM81A, FANCD2, FANCI, FAR1, FARSB, FASN, FASTKD1, FASTKD2, FAT1, FBLIM1, FBLN7, FBN2, FBXL17, FBXL2, FBXL3, FBXL4, FBXO10, FBXO30, FBXO46, FBXO5, FCHO2, FECH, FEM1A, FER, FERRY3, FGF18, FGF22, FGFBP1, FGFR1, FGFR3, FH, FHL2, FHL3, FIBCD1, FIGN, FIGNL1, FKBP5, FLNA, FLRT2, FLVCR2, FN1, FNDC10, FOCAD, FOSB, FOSL1, FOXC2, FOXD1, FOXK1, FOXL1, FOXN3, FOXO4, FRK, FRMD8, FRYL, FSCN2, FST, FSTL4, FUOM, FZD4, FZD8, FZD9, G2E3, G6PD, GABARAPL2, GABRE, GAD1, GADD45B, GALNT1, GALNT12, GALNT2, GALNT7, GAMT, GANC, GAPVD1, GAS2L3, GATA6, GBA2, GBP1, GBP5, GCLM, GCNT2, GDAP1, GDF15, GEM, GEMIN5, GET1, GFPT1, GFPT2, GFRA2, GINS4, GIPR, GJB3, GJC2, GK, GLIPR1, GLIS3, GLO1, GLRX, GMCL1, GMFB, GNB4, GNG12, GNG4, GNL3L, GNPDA2, GNPTAB, GOLIM4, GOLM2, GOPC, GPAT3, GPATCH2, GPATCH3, GPD1L, GPD2, GPN3, GPNMB, GPR137B, GPR160, GPR176, GPR3, GPR37L1, GPRC5A, GPRIN3, GPSM2, GPT, GPT2, GRAMD1B, GRB10, GRB2, GRB7, GRIN3B, GRIP2, GRK5, GRSF1, GSN, GSTA4, GSTCD, GTF2A1, GTPBP1, GUCD1, GULP1, GXYLT1, H1-0, H1-10, H1-2, H2AC11, H2AC20, H2AC25, H2AC6, H2AC8, H2AJ, H2BC11, H2BC13, H2BC17, H2BC21, H2BC26, H2BC5, H2BC8, H2BC9, H3C10, H3C8, H4C11, H4C12, H4C14, H4C15, H4C3, H4C5, H4C8, HACD2, HACL1, HAGH, HAL, HAP1, HAS3, HAUS6, HBS1L, HCAR2, HCN2, HDGFL3, HEATR1, HEATR5A, HEATR5B, HEBP1, HECTD1, HECTD2, HECW1, HELLS, HELZ, HELZ2, HERC1, HERC3, HERC5, HERC6, HES4, HES7, HEY1, HFE, HGH1, HIBADH, HIC1, HIC2, HIF1A, HILPDA, HIPK3, HIVEP1, HK2, HLA-A, HLA-B, HLA-C, HLA-DMB, HLA-DRB1, HLA-E, HLA-F, HLTF, HMGA2, HMGCR, HMGCS1, HMGN3, HMGN5, HMMR, HMOX1, HNF4A, HNRNPA2B1, HNRNPH1, HNRNPH3, HOOK3, HOXC6, HOXC9, HOXD8, HOXD9, HPS5, HS2ST1, HS6ST2, HSD17B1, HSD17B7, HSH2D, HSP90AA1, HSPA4, HSPA4L, HSPB8, HSPD1, HSPH1, HTR6, HTT, HYAL1, HYCC1, IARS1, IBTK, ICAM1, ICAM5, ICOSLG, ID1, IDE, IDH3A, IDI1, IER2, IER3, IER5, IFFO2, IFI16, IFI27, IFI35, IFI44, IFI44L, IFI6, IFIH1, IFIT1, IFIT2, IFIT3, IFIT5, IFITM1, IFITM3, IGFBP1, IGFBP3, IGFBP6, IGFBP7, IGFL2, IGSF3, IKBKE, IL11, IL17RB, IL18, IL1A, IL1B, IL1R1, IL22RA1, IL2RG, IL4I1, IL4R, IL6, IL6ST, IL7R, IMP3, IMPA1, IMPACT, INAFM2, ING4, INO80D, INSL4, INTS2, IPO5, IPO8, IQGAP1, IQGAP2, IRAK2, IRAK3, IREB2, IRF1, IRF7, IRF9, IRS2, ISG15, ISG20, ITGA1, ITGA2, ITGA5, ITGA6, ITGAV, ITGB2, ITGB3, ITGB4, ITPR1, ITPR2, ITSN2, IWS1, JAG1, JMY, JPH1, JRKL, JTB, JUN, JUNB, KANTR, KAT6B, KCNH5, KCNIP3, KCNJ12, KCNK15, KCTD10, KCTD11, KCTD12, KCTD3, KDM1B, KDM6B, KHK, KIAA0232, KIAA0319, KIAA0586, KIAA1958, KIF11, KIF13A, KIF14, KIF15, KIF1B, KIF20A, KIF21A, KIF21B, KIF3A, KIF5B, KIFAP3, KITLG, KLC3, KLF10, KLF2, KLF4, KLF6, KLHDC10, KLHDC2, KLHL13, KMT2A, KMT2E, KNTC1, KPNA2, KPNA3, KREMEN2, KRT16, KRT17, KRT34, KRT81, KRTAP13-2, KTN1, L3HYPDH, LACTB2, LAMA3, LAMB2, LANCL1, LAP3, LARP1B, LARP4, LARP4B, LARP6, LARP7, LARS1, LATS1, LBH, LBR, LCN10, LFNG, LGALS1, LGALS3BP, LGALS9, LGR4, LHX4, LIF, LIFR, LIMA1, LIMK1, LIMS2, LIN54, LIN7C, LIPE, LIPH, LMAN1, LMBR1L, LMBRD2, LNPEP, LNPK, LONP2, LOX, LOXL2, LPCAT3, LPIN1, LPIN3, LPL, LPP, LRBA, LRIG1, LRP1, LRPPRC, LRRC37A3, LRRC40, LRRC45, LRRC58, LRRC8A, LRRFIP1, LSM6, LSR, LTK, LTN1, LTV1, LUZP2, LY6K, LYPLA1, LYRM2, LYRM7, LYSMD3, M1AP, MACF1, MAFB, MAFF, MAFG, MAGT1, MALL, MAMDC4, MAN1A1, MAN1A2, MAN2A2, MANEA, MAP1S, MAP2K6, MAP3K21, MAP3K8, MAP4K3, MAP4K5, MAP7, MAP7D3, MAPK8IP1, MAPK8IP3, MAPKBP1, MAPRE3, MARCKSL1, MARS2, MARVELD1, MAST1, MAST4, MATN3, MBLAC2, MBNL1, MBNL3, MBTD1, MBTPS2, MCCC1, MCCC2, MCL1, MCM8, MDFI, MDK, MDM2, ME1, ME2, MEAK7, MECOM, MED13, MED14, MED26, MED8, MEF2A, MEF2D, MEGF9, MEIS3, MEOX1, MEST, METAP1, METAP1D, METTL8, MFAP3, MFF, MFGE8, MFSD6, MGA, MIA2, MIA3, MIB1, MICB, MICU2, MID1, MIER3, MIGA1, MINDY2, MINK1, MIPEP, MIS18BP1, MITF, MKI67, MKRN3, MLH1, MMAB, MMGT1, MMP13, MMP17, MMP2, MMP24, MMP24OS, MMS22L, MNMIP1, MOB1B, MOB3B, MOB4, MOCOS, MON2, MORC4, MOSPD2, MPC1, MPDZ, MPHOSPH9, MPP2, MPV17, MPZ, MPZL2, MRE11, MRFAP1L1, MRFAP1L2, MRGBP, MRM1, MRPL19, MRPL41, MRPS24, MRPS9, MRTFB, MSANTD7, MSH2, MSH3, MT1E, MT1F, MT1X, MT2A, MTAP, MTDH, MTF2, MTHFD1, MTIF2, MTLN, MTMR10, MTMR12, MTMR14, MTMR6, MTPN, MTR, MTREX, MTRR, MTUS1, MTX3, MUC1, MUC12, MUC5B, MVD, MVK, MX1, MX2, MXD3, MXI1, MYADM, MYCBP2, MYD88, MYEOV, MYH10, MYH9, MYL6, MYL9, MYLK, MYLK3, MYO1G, MYO5A, MYO5C, MYO9A, MYOM3, MYSM1, MZT1, NAA15, NAA25, NAA35, NAA50, NABP1, NADK2, NAE1, NAGA, NALCN, NARS2, NATD1, NAV1, NBEA, NBN, NCAPG, NCBP1, NCBP2AS2, NCCRP1, NCF2, NCKAP1, NCOA1, NCOA2, NCOA7, NCS1, NDC80, NDNF, NDRG1, NDRG3, NDUFA3, NEBL, NECAB2, NECTIN2, NECTIN4, NEDD1, NEK1, NEK2, NEURL1B, NFAT5, NFATC1, NFATC3, NFE2L2, NFIA, NFIB, NFKB2, NFKBIA, NFKBIE, NFXL1, NFYB, NHLRC2, NICOL1, NIPBL, NIPSNAP2, NIPSNAP3A, NKAIN1, NKD2, NKIRAS2, NKX2-8, NKX3-1, NLN, NLRC5, NLRP1, NMB, NMNAT1, NNT, NOCT, NOD2, NOL8, NOTCH3, NPNT, NPY4R, NPY4R2, NQO2, NR1D1, NR2F1, NR3C1, NR4A3, NRDC, NRIP1, NRSN2, NRXN3, NSL1, NSMAF, NT5DC1, NT5E, NTSR1, NUCB2, NUCKS1, NUCLEOLIN, NUDT12, NUDT16L1, NUDT8, NUF2, NUP153, NUP160, NUP54, NUP58, NUP88, NUPR1, NUS1, NXPE3, NXPH3, NXT2, NYAP1, OAF, OAS1, OAS2, OAS3, OASL, OBSL1, OGFR, OLFM2, OLFML2A, OLR1, OMA1, OPA1, OPHN1, OPLAH, OR2B6, ORC2, OSBP2, OSBPL11, OSBPL8, OSMR, OTUD1, OTUD4, OTUD6B, OXCT1, OXR1, P4HA2, P4HA3, PABIR2, PABPC4L, PAK4, PALLD, PALS1, PALS2, PANK1, PANK3, PANX2, PARN, PARP10, PARP12, PARP9, PARPBP, PARVA, PATJ, PAX8, PAXBP1, PBK, PBRM1, PBXIP1, PCDH1, PCDH7, PCDHB2, PCF11, PCK1, PCLAF, PCM1, PCNA, PCNP, PCNX4, PCOLCE2, PCTP, PCYT2, PDCD4, PDE12, PDE3B, PDE7B, PDE8B, PDGFB, PDGFC, PDK4, PDLIM3, PDLIM7, PDPK1, PDS5A, PDS5B, PDZD2, PDZD4, PDZD8, PEAK1, PEG10, PER1, PERP, PEX1, PEX11B, PEX39, PFKFB3, PFKFB4, PFKP, PGAM4, PGAP6, PGGHG, PGK1, PGM2L1, PGM3, PHACTR2, PHAX, PHC2, PHC3, PHF10, PHF11, PHF14, PHF20L1, PHF3, PHKB, PHLDA1, PHOSPHO1, PHTF2, PI4K2B, PID1, PIEZO2, PIGBOS1, PIGC, PIGK, PIGN, PIGX, PIK3C2A, PIK3CB, PIKFYVE, PIM1, PIM2, PIM3, PINK1, PIP5K1C, PIR, PITPNC1, PJA2, PKDCC, PKN2, PKP1, PLA2G12A, PLA2G4A, PLAAT2, PLAAT4, PLAC8, PLAUR, PLCB1, PLCH2, PLCL2, PLEK2, PLEKHA4, PLEKHB2, PLEKHG2, PLEKHG4, PLEKHG5, PLEKHO1, PLEKHO2, PLGRKT, PLIN2, PLK3, PLOD1, PLS1, PLSCR1, PLXNB3, PM20D2, PMAIP1, PMEPA1, PML, PMS2, PMVK, PNMA2, PNO1, POC1B, POFUT2, POGLUT3, POLA1, POLH, POLK, POLR3B, PORCN, PPAT, PPFIA4, PPIF, PPIP5K2, PPM1B, PPP1R12A, PPP1R15A, PPP1R18, PPP1R3B, PPP1R3C, PPP1R3D, PPP1R3G, PPP1R9A, PPP2R2A, PPP2R2B, PPP2R2C, PPP2R5A, PPP2R5B, PPP2R5E, PRCP, PRDM10, PRDM8, PRELID2, PREPL, PRIM1, PRKACB, PRKAG1, PRKAR2A, PRKD3, PRKDC, PRKRA, PRMT2IP, PRMT3, PRPF3, PRPF40A, PRR11, PRR14L, PRR15, PRRC2C, PRSS8, PRTFDC1, PRXL2A, PSD4, PSIP1, PSMB9, PSMD10, PSMD12, PSME1, PSORS1C1, PTBP3, PTCD2, PTER, PTGER4, PTGS1, PTHLH, PTK2B, PTP4A2, PTPMT1, PTPN4, PTPRE, PTPRH, PTPRK, PTPRN, PTTG1IP, PUM3, PUS7, PUS7L, PWWP2A, PYCR1, PYGO1, QRFP, QRSL1, QSER1, QSOX1, R3HDM1, RAB11FIP2, RAB11FIP5, RAB14, RAB18, RAB20, RAB26, RAB27B, RAB31, RAB3GAP2, RAB40B, RAB40C, RAB43, RAB6A, RAB8B, RABEP1, RABGAP1L, RABGEF1, RAD21, RAI14, RALBP1, RALGAPA1, RALGDS, RALGPS2, RANBP2, RAP1B, RAP1GDS1, RAP2A, RAPGEF6, RAPH1, RARA, RASA1, RASD1, RASD2, RASSF2, RASSF8, RASSF9, RB1, RBBP8, RBBP8NL, RBFA, RBM12, RBM25, RBM26, RBM27, RBM4, RBMS1, RC3H2, RCBTB1, RCN2, RCOR3, RDX, REC8, REEP1, REEP3, RELA, RELB, RELT, RETREG1, RETREG3, REXO1, REXO5, RFC1, RFX3, RFX7, RGPD8, RGS11, RGS20, RGS9, RHEBL1, RHNO1, RHOT1, RHOU, RIC1, RIGI, RIMOC1, RIMS4, RIPK4, RLIM, RMDN1, RMI1, RNASEH2C, RND1, RND3, RNF103-CHMP3, RNF115, RNF121, RNF122, RNF13, RNF150, RNF168, RNF182, RNF223, RNF31, RNF39, RNF6, RNGTT, RO60, ROBO1, ROCK1, ROCK2, ROMO1, RPAP3, RPS10, RPS17, RPS6KB1, RRAS, RRM1, RRM2B, RRN3, RS1, RSAD2, RSRC1, RSRP1, RTL8A, RTL8C, RTN3, RTN4, RTN4RL2, RUMY2, RUNX1, RWDD2B, RWDD4, RXYLT1, RYR1, S100A11, S100A14, S100A2, S100P, S1PR1, S1PR2, SAA1, SACK1A, SACK1B, SACK1D, SACK1F, SACM1L, SALL4, SAMD4A, SAMD9, SAMD9L, SAMHD1, SAPCD2, SART1, SAT1, SATB2, SBNO1, SBNO2, SC5D, SCAF11, SCAMP1, SCAND1, SCCPDH, SCD, SCFD2, SCIN, SCN1B, SCOC, SCP2, SCRN1, SCRN3, SCUBE1, SCYL2, SDAD1, SDCBP, SDHAF1, SDR16C5, SEC23IP, SEC24B, SEC24D, SEC61G, SEC62, SEC63, SECISBP2L, SECTM1, SEL1L, SELENBP1, SELENOI, SEM1, SEMA3F, SEMA4B, SEMA4F, SEMA5A, SEMA7A, SENP1, SENP2, SENP6, SEPTIN11, SEPTIN2, SEPTIN7, SERBP1, SERINC5, SERPINE1, SERPINE2, SERPING1, SERTAD1, SERTAD3, SESN2, SETD2, SETDB2, SETX, SF3B1, SF3B5, SFT2D2, SFXN2, SGMS2, SGPL1, SGPP1, SH2D1B, SH3BGRL3, SH3BP2, SHANK3, SHB, SHC3, SHC4, SHFL, SHMT1, SHOC2, SHPRH, SHTN1, SIAE, SIGMAR1, SIRPA, SIRT2, SKAP2, SKIC3, SLAIN2, SLBP, SLC12A2, SLC15A3, SLC16A7, SLC18B1, SLC22A15, SLC22A23, SLC25A1, SLC25A13, SLC25A15, SLC25A16, SLC25A19, SLC25A20, SLC25A29, SLC25A3, SLC25A30, SLC25A35, SLC25A40, SLC26A2, SLC26A6, SLC27A2, SLC2A1, SLC2A3, SLC2A5, SLC30A6, SLC35D2, SLC35F5, SLC37A2, SLC38A1, SLC38A6, SLC38A7, SLC39A10, SLC39A9, SLC44A1, SLC45A1, SLC45A3, SLC45A4, SLC46A3, SLC4A7, SLC51B, SLC5A3, SLC66A3, SLC6A6, SLC6A8, SLC75A1, SLC9A3, SLF1, SLF2, SLIT2, SLITRK5, SLK, SLTM, SLX9, SMARCA2, SMARCA5, SMARCAD1, SMC1A, SMC2, SMC3, SMC4, SMC5, SMCHD1, SMCR8, SMIM14, SMIM26, SMOC1, SMS, SMTN, SMURF2, SNAI1, SNAP29, SNAPC4, SNCA, SNCG, SNIP1, SNX10, SNX11, SNX18, SNX2, SNX22, SNX32, SNX33, SOAT1, SOCS3, SOCS4, SORD, SOS1, SP100, SP110, SP6, SPACA6, SPAG4, SPAG5, SPANXB1, SPART, SPCS1, SPCS3, SPDYE3, SPEG, SPG11, SPHK1, SPIN1, SPIN4, SPINK1, SPINK5, SPOCD1, SPOCK1, SPPL2A, SPRY2, SPRYD3, SPRYD7, SPSB1, SQLE, SQOR, SRBD1, SREBF1, SREK1, SRF, SRGAP3, SRP72, SRRM1, SSB, SSH3, SSX2IP, ST3GAL5, STAC, STAG1, STAG2, STARD10, STARD4, STAT1, STAT2, STBD1, STC1, STC2, STEAP4, STIL, STK26, STK35, STK39, STK40, STON2, STOX2, STPG1, STRADB, STRN, STT3B, STX11, STX16, STX1A, SULT4A1, SUMF2, SUPT16H, SUSD2, SUV39H2, SUZ12, SVEP1, SVIP, SYDE1, SYNE1, SYNGR3, SYPL1, SYT17, SYT7, TAB2, TAB3, TACC1, TAF1, TAF13, TAF15, TAF9B, TAGLN, TANGO6, TAOK1, TAOK3, TAP1, TASOR, TASOR2, TATDN2, TBC1D13, TBC1D15, TBC1D22B, TBC1D30, TBC1D5, TBCC, TBCK, TBKBP1, TBX2, TCAF1, TCAF2, TCERG1, TCF12, TCF19, TCF7L1, TCIM, TDG, TDRD9, TEAD1, TENM1, TESK2, TET3, TEX2, TFAP2A, TFF1, TFPI, TFPT, TGFB1, TGFBI, TGFBR3, TGM2, THADA, THAP12, THAP5, THBS3, THOC1, THOC2, THSD4, TIA1, TIGD2, TIMELESS, TIMM9, TIMMDC1, TIMP3, TINAGL1, TJP1, TLCD1, TLCD2, TLCD4, TM2D1, TM7SF2, TMC5, TMC7, TMED2, TMED5, TMED7, TMEM102, TMEM106B, TMEM117, TMEM132A, TMEM135, TMEM140, TMEM158, TMEM167A, TMEM168, TMEM170B, TMEM186, TMEM203, TMEM25, TMEM255B, TMEM263, TMEM267, TMEM41A, TMEM41B, TMEM44, TMEM45A, TMEM45B, TMEM91, TMEM97, TMF1, TMPO, TMSB10, TMT1A, TMTC3, TMX3, TMX4, TNC, TNFAIP3, TNFAIP8, TNFRSF10B, TNFRSF1B, TNFRSF21, TNFSF14, TNIP1, TNKS2, TNNC1, TNNT1, TNPO1, TNS1, TNS4, TOP2A, TOP2B, TOP6BL, TOPBP1, TOX, TPBG, TPI1, TPM1, TPM2, TPMT, TPP2, TPPP, TPR, TPRG1L, TPST1, TRAF1, TRANK1, TRAPPC11, TRAPPC6A, TRAPPC8, TREM1, TRIB2, TRIM2, TRIM21, TRIM22, TRIM24, TRIM28, TRIM33, TRIM38, TRIM6, TRIM66, TRIM69, TRIQK, TRMT1L, TRNT1, TRPM7, TRPV4, TSEN15, TSHZ1, TSLIG3B, TSN, TSPAN12, TSPYL4, TTC3, TTC8, TTF2, TUBA1A, TUBGCP5, TULP3, TUSC2, TUT4, TVP23A, TXNDC16, TXNIP, TYMP, TYW3, U2SURP, UBA6, UBA7, UBALD1, UBASH3B, UBC, UBE2L6, UBE2O, UBE2Q2, UBE3A, UBR1, UBR3, UBR5, UBXN2B, UBXN4, UCHL5, UCP2, UEVLD, UFL1, UFSP2, UGGT1, UGT8, UHMK1, ULBP2, ULK1, ULK2, UNC13B, UPF3B, UPK3B, UQCC4, USF3, USO1, USP1, USP15, USP18, USP25, USP3, USP34, USP37, USP38, USP40, USP47, USP48, USP8, USP9X, UST, UTP20, UTRN, UVRAG, UVSSA, VAPB, VARS1, VASH2, VASP, VEGFC, VEZT, VGF, VGLL3, VIRMA, VKORC1L1, VPS13A, VPS13B, VPS13C, VPS26A, VPS37D, VPS45, VPS54, VWA8, WARS2, WASHC5, WDHD1, WDR1, WDR11, WDR36, WDR44, WDR7, WDR77, WEE1, WFDC3, WFIKKN1, WNK1, WNT5A, WSB1, WWC2, XIAP, XK, XKR8, XPC, XPO1, XPO7, XRN1, XRRA1, XYLT2, YIPF5, YPEL3, YTHDC2, YTHDF3, YWHAH, YY2, ZBED3, ZBTB11, ZBTB17, ZBTB33, ZBTB41, ZBTB48, ZBTB6, ZC3H12A, ZC3H13, ZC3H14, ZC3H15, ZC3H7A, ZCCHC3, ZDHHC20, ZDHHC21, ZFAND2A, ZFC3H1, ZFP36, ZFPM1, ZFR, ZFX, ZFYVE1, ZFYVE16, ZFYVE27, ZHX1, ZMPSTE24, ZMYM4, ZNF106, ZNF12, ZNF205, ZNF212, ZNF28, ZNF296, ZNF302, ZNF318, ZNF326, ZNF367, ZNF385A, ZNF394, ZNF395, ZNF407, ZNF408, ZNF41, ZNF416, ZNF428, ZNF451, ZNF468, ZNF503, ZNF507, ZNF513, ZNF529, ZNF557, ZNF593OS, ZNF596, ZNF638, ZNF639, ZNF646, ZNF655, ZNF664, ZNF738, ZNF75D, ZNF770, ZNF783, ZNFX1, ZNRF2, ZNRF3, ZP3, ZSCAN2, ZSWIM1, ZSWIM4, ZSWIM5, ZWILCH, ZXDB, ZYG11B, ZYX, ZZZ3
